Gene lists read by software from the paper's tables and supplementary files (Rummagene). Names were converted to human gene symbols, whatever the organism studied; row order is not kept.

Genes (23): APOBEC3B, ARID1A, ATR, BRCA1, BRCA2, CCND1, CDK6, CDKN1B, CDKN2C, ERBB2, ESR1, FGFR1, FGFR2, KDM6A, MAP2K4, NF2, PBRM1, PPM1D, PTEN, RB1, SETD2, STK11, SUZ12
Column: 41416_2022_1962_MOESM2_ESM.xlsx-Supp_Table_3-CTC_Segmented_data-Unnamed_6
Caption: (WBC) were recovered from the same CellSearch® cassettes as the single cells (Supplementary Table **1**)  Supplementary Tables

Paper: PMC9643413
